Paper: PMC5814754
Source: Rummagene, which extracts columns of genes from supplementary tables. Genes are given as human symbols even where the study used another organism, and not in the table's order.

Column: mmc2.xlsx-Table_S1-Kinase
Caption: live HEK293 cells expressing full-length kinase/Nluc fusion protein. As shown in Figure 2B (and **Table S1**)  Table S1. Kinase Targets, Assay Parameters, and Drug Profiling Occupancy Data, Related to Figures 2–6AZ′ values were measured with technical quadruplicates at an approximately EC80 concentration of energy transfer probe in the presence or absence of a saturating (≥10 μM) dose of unlabeled derivative
Genes (177): AAK1, ABL1, ABL2, ACVR1, ACVR1B, ACVR2A, ACVR2B, AKT1, AKT2, ALK, AURKA, AURKB, AURKC, AXL, BLK, BMP2K, BMX, BRSK2, BTK, CASK, CDK2, CDK5, CDK7, CDK9, CDKL1, CDKL2, CDKL3, CDKL5, CILK1, CLK1, CLK2, CLK4, CSF1R, CSK, CSNK1G2, CSNK2A2, DDR1, DDR2, DYRK1A, DYRK1B, DYRK2, EPHA1, EPHA2, EPHA3, EPHA4, EPHA5, EPHA6, EPHA7, EPHA8, EPHB1, EPHB2, EPHB3, EPHB4, EPHB6, ERN1, FER, FGFR1, FGFR2, FGFR3, FGFR4, FGR, FLT3, FRK, FYN, GAK, GSK3A, GSK3B, HCK, IGF1R, IKBKE, INSR, IRAK3, IRAK4, ITK, JAK2, JAK3, KIT, LATS1, LATS2, LCK, LIMK1, LIMK2, LRRK2, LTK, LYN, MAP3K10, MAP3K11, MAP3K12, MAP3K13, MAP3K20, MAP3K4, MAP3K9, MAP4K2, MAP4K3, MAP4K5, MAPK1, MAPK10, MAPK11, MAPK14, MAPK4, MAPK6, MAPK8, MAPK9, MARK2, MARK4, MELK, MERTK, MET, MUSK, MYLK2, NEK1, NEK11, NEK2, NEK3, NEK9, NLK, NTRK1, NTRK2, NUAK1, PAK4, PAK5, PDGFRB, PHKG1, PIK3CA, PIK3CB, PIK3CD, PIM1, PKMYT1, PKN3, PLK2, PLK4, PRKAA1, PRKAA2, PRKACA, PRKCE, PRKG2, PRKX, PTK2, PTK2B, PTK6, RET, RIOK2, RIPK1, RIPK2, RPS6KA1, RPS6KA2, RPS6KA3, RPS6KA4, RPS6KA6, SIK1, SIK2, SIK3, SRC, STK10, STK11, STK16, STK17B, STK32A, STK32B, STK33, STK36, STK4, TBK1, TEC, TEK, TESK1, TIE1, TNK1, TNK2, TTK, TXK, TYK2, TYRO3, ULK1, ULK2, WEE1, YES1
